Source: Rummagene, which extracts columns of genes from supplementary tables. Genes are given as human symbols even where the study used another organism, and not in the table's order.

Genes (9): BAD, BAX, BCL2, CCNA1, CDK4, CDKN1A, CLEC5A, GAPDH, MT-ND1
Column: cancers-16-00960.nxml-Table_2-Gene

Paper: PMC10930957
